Paper: PMC8049871
Source: Rummagene, which extracts columns of genes from supplementary tables. Genes are given as human symbols even where the study used another organism, and not in the table's order.

Column: 41388_2021_1740_MOESM1_ESM.doc-0-gene
Caption: breast cancer subtypes Luminal B and HER2 as compared to luminal A (Supplementary Fig. **S1A–B**)  Supplemental Material
Genes (19): GAPDH, VIM, SLC2A4, SLC2A1, PGK1, PKM, POU1F1, TIGAR, CXCL12, VEGFA, GPI, ENO1, PFKL, PGAM1, LDHA, ALDOA, ENO2, ACTA2, FAP
